Paper: PMC9072607 (part 5 of 7)
Source: Rummagene, which extracts columns of genes from supplementary tables. Genes are given as human symbols even where the study used another organism, and not in the table's order.

Column: 13619_2022_118_MOESM4_ESM.xlsx-EEC_human_vs_pig-Fig_3A-Unnamed_0
Genes (1630): ABCA3, ABCA5, ABCA6, ABCB10, ABCC3, ABCC5, ABCG1, ABHD12, ABHD16A, ABHD2, ABHD8, ABI1, ABL2, ABLIM1, ACAD11, ACADSB, ACBD4, ACE, ACE2, ACOX2, ACSL3, ACSS2, ACTC1, ACTN1, ACTR10, ADAM9, ADCK1, ADCY1, ADCY2, ADD3, ADGRA3, ADGRB2, ADGRD1, ADGRE5, ADGRF5, ADGRL1, ADK, AEBP2, AFMID, AGFG2, AGMAT, AGO2, AGO4, AGPAT5, AHCY, AK3, AKAP11, AKAP7, ALDH16A1, ALDH3A2, ALDH6A1, ALDOA, ALDOC, ALG12, ALG5, ALOX5AP, ALPK3, ALYREF, AMBP, AMFR, AMMECR1, AMOT, AMT, ANGEL2, ANGPTL4, ANKRD13A, ANKRD39, ANKRD52, ANKRD62, ANXA5, ANXA6, AOC1, AP1B1, AP1S2, AP3B2, APBA3, APEH, APEX1, APOA4, APOBEC1, APOBEC3H, APTX, AQP3, AREG, ARFGAP2, ARHGAP10, ARHGAP24, ARHGAP32, ARHGAP44, ARHGEF1, ARHGEF19, ARHGEF38, ARHGEF40, ARID3A, ARIH1, ARMCX1, ARMCX4, ARMCX6, ARNT2, ARPIN, ARRDC1, ARRDC4, ARSG, ARX, ASAH1, ASAP1, ASCL2, ASF1A, ASGR1, ASGR2, ASNSD1, ASPHD1, ASPSCR1, ATAD5, ATF6B, ATF7, ATG2B, ATG4D, ATOSA, ATP11A, ATP13A2, ATP1B3, ATP2B4, ATP6V0A1, ATP6V0A2, ATP6V0E1, ATXN1, ATXN1L, ATXN3, AUTS2, AZGP1, B3GALT5, B3GAT2, B3GNT3, B4GALT7, B9D2, BACH1, BAMBI, BATF2, BAZ1B, BCL2L14, BCL2L2-PABPN1, BCL6, BCL7B, BDH1, BICD1, BLTP3B, BMP2, BPGM, BPNT1, BSN, BTAF1, C15orf62, C2orf81, C3, C7, CAB39, CABP1, CACNA1A, CACNB2, CADM2, CALCOCO1, CALD1, CALY, CAMK2B, CAMK2G, CAMKK1, CAMKK2, CAPRIN2, CAPSL, CASP3, CATSPER2, CBFA2T3, CBLL1, CBX5, CBX6, CCDC191, CCDC28B, CCDC57, CCDC61, CCDC71, CCDC88A, CCNE1, CCNI, CCNK, CCNT1, CD151, CD200, CD40, CD44, CD79B, CD99L2, CDADC1, CDC23, CDC25B, CDC37L1, CDC42BPB, CDC42EP3, CDC42SE2, CDCA7, CDHR3, CDK10, CDK17, CDK6, CDK7, CDK9, CDKN1A, CDKN2B, CDNF, CDR2, CDS1, CDYL, CDYL2, CEBPD, CELF1, CELF2, CENPE, CERS4, CERS6, CES1, CETN3, CFAP65, CFD, CGNL1, CHAC2, CHCHD3, CHD1L, CHD3, CHD8, CHIA, CHN2, CHORDC1, CHP2, CHRM3, CHRNB1, CHRNB2, CHST4, CIDEA, CIMAP1B, CITED4, CKAP2, CKAP4, CKS1B, CLCA1, CLCA4, CLCN4, CLCN5, CLDN10, CLDN15, CLDN3, CLEC11A, CLGN, CLIP2, CLMN, CLMP, CLN5, CLPS, CLPTM1, CLSTN3, CLU, CMTM6, CNFN, CNIH4, CNKSR1, CNKSR3, CNNM2, COL16A1, COL6A6, COPS7A, COQ10A, COQ5, COQ6, COX10, COX18, COX7A1, CPB1, CPEB2, CPM, CPNE2, CPSF2, CPT1B, CREB1, CRELD2, CREM, CRIP2, CROCC, CRY2, CRYBA2, CRYBB1, CRYBG3, CSAD, CSNK2A2, CST6, CTDSPL, CTNND1, CTRC, CUL4B, CXXC5, CYB5D2, CYB5R3, CYBRD1, CYP27A1, CYP2J2, CYTH1, D2HGDH, DAB1, DAGLB, DAPK2, DBNDD1, DBNDD2, DCLRE1A, DCLRE1C, DCP1B, DCX, DDAH1, DDHD2, DDX31, DDX39B, DDX41, DDX49, DDX50, DDX52, DDX54, DDX60, DECR1, DEDD2, DENND1B, DENND2C, DENND4A, DENND4B, DENND4C, DEPTOR, DESI2, DGAT2, DGUOK, DHDH, DHRS7, DHTKD1, DHX29, DHX37, DHX58, DIP2B, DISP2, DLD, DLG4, DLL1, DNAAF2, DNAJA4, DNAJC12, DNAJC2, DNAJC25, DNASE1, DNMBP, DOCK5, DOCK6, DOCK9, DOK4, DOLPP1, DPEP1, DPH1, DPYSL2, DPYSL3, DRC3, DRG1, DSG2, DTX4, DTYMK, DUOX1, DUSP11, DUSP14, DUSP18, DUSP6, DVL3, DYNLRB2, DYRK2, DZIP3, EBPL, ECHDC1, EFHC1, EFNB2, EFR3A, EGFR, EGR3, EHBP1L1, EHF, EIF2AK1, EIF2B3, EIF4EBP2, ELAVL4, ELF3, ELOVL4, EML5, EMP2, ENKD1, ENO2, ENPP2, ENPP5, ENTPD3, ENTREP3, EPB41L1, EPB41L3, EPHB2, EPHX2, EPN3, EPOR, ERAL1, ERCC2, ERCC6, ERGIC3, ERO1B, ESPN, ESRRA, ESYT2, ETV4, EVPL, EXOG, EXOSC4, EXT1, EXTL2, EXTL3, F10, FABP1, FABP2, FABP3, FABP4, FABP6, FAF1, FAH, FAHD1, FAM110B, FAM117A, FAM120C, FAM13A, FAM151A, FAM167A, FAM168B, FAM171A1, FAM181B, FAM184A, FAM219A, FAM221A, FAM222B, FAM3D, FAP, FARP2, FAXC, FAXDC2, FBLN2, FBXO36, FBXO39, FBXO46, FBXW8, FBXW9, FEV, FFAR2, FGD1, FGF9, FGFR3, FGFRL1, FGGY, FH, FHAD1, FKBP1B, FKBP5, FKBP9, FLVCR1, FMO4, FNIP2, FOLH1, FOSL2, FOXJ3, FOXN2, FOXS1, FRK, FRMD5, FRYL, FSD1L, FTSJ1, FUCA1, FUT1, FXYD6, FYCO1, FZD5, FZD6, FZR1, G2E3, G6PC3, GAB2, GABPB1, GADD45B, GALNS, GALNT13, GALR1, GARIN5A, GAS6, GATA5, GBE1, GBP6, GC, GCA, GCFC2, GCK, GCNT1, GCNT3, GCNT4, GDAP1, GDAP1L1, GDF11, GDF15, GFM2, GGPS1, GGT7, GHSR, GIGYF1, GIPR, GJB1, GK, GK5, GKN2, GLB1, GLIPR2, GLO1, GLOD5, GLT8D1, GLYR1, GMEB1, GMIP, GNAS, GNAZ, GNPAT, GOLPH3, GORASP2, GP2, GPATCH2L, GPD1L, GPM6B, GPR137, GPR155, GPR157, GPR35, GPR85, GPRASP3, GPT, GPX2, GRAMD1A, GRB7, GRIA2, GRIA3, GRIA4, GRPEL1, GRSF1, GSDMD, GSN, GSPT2, GSTM3, GSTO2, GTPBP1, GULP1, GXYLT2, GYG1, HABP4, HACD2, HACE1, HACL2, HCFC2, HDAC4, HDHD3, HEBP1, HEPH, HES1, HEXB, HEXIM1, HEY1, HIBADH, HK1, HKDC1, HLTF, HMGCL, HMOX1, HNRNPF, HNRNPH2, HOOK2, HOXA10, HOXA5, HOXA7, HOXA9, HOXB6, HOXB8, HOXC8, HOXD3, HPN, HSBP1L1, HSD17B11, HSDL2, HSF2, HSPB8, HSPE1-MOB4, HYAL2, ICA1L, ICE1, IDS, IER5, IFI44, IFI44L, IFIT3, IFITM1, IFT172, IGFBP7, IKZF4, IL11RA, IL13RA1, IL4R, IL6ST, ILDR1, ING3, ING4, ING5, INPP5K, INSR, INTS6, IP6K2, IPO4, IQGAP3, IQSEC1, ISCA1, ISCA2, ISG20L2, ISOC2, ITGA3, ITPR1, JADE2, JAG2, JTB, JUNB, KALRN, KAT6A, KATNA1, KATNAL1, KBTBD7, KCNAB3, KCNB1, KCNIP1, KCNJ2, KCNJ3, KCNJ6, KCNK3, KCNK5, KCNK6, KCNS3, KDM3A, KDM3B, KDM5C, KEAP1, KIAA0319L, KIAA1549, KIF13B, KIF19, KIF1A, KIF22, KIF3B, KIF5C, KIF9, KLF2, KLHL15, KLHL18, KLHL2, KLHL21, KLHL23, KLHL26, KLHL29, KLHL32, KLHL8, KMT5C, KREMEN1, KRIT1, KRT16, KRT7, KRTCAP3, L2HGDH, LAG3, LAMB1, LANCL1, LARP6, LCN2, LCP1, LDB1, LDHD, LDLR, LDLRAP1, LETM2, LETMD1, LGALS3, LGR5, LHFPL2, LIFR, LIG4, LIMD2, LIMK2, LIMS3, LITAF, LMBR1, LMBR1L, LMF1, LMO2, LONP1, LPL, LPP, LRCH4, LRIG3, LRP2BP, LRP3, LRP5, LRRC10B, LRRC23, LRRC26, LRRC40, LRRC45, LRRC58, LRRC8A, LRRC8B, LRRFIP1, LRRK1, LRRTM3, LSAMP, LTBP4, LXN, LYPD8, LYSMD1, MACC1, MAGEH1, MAGT1, MAL2, MAML2, MAN1A1, MAN2A1, MAOB, MAP2, MAP3K10, MAP3K11, MAP3K13, MAP3K2, MAP3K5, MAP3K9, MAP4K1, MAPK14, MAPK3, MAPK8, MARCKSL1, MARVELD3, MATN2, MB21D2, MBIP, MBOAT2, MCOLN3, MCTP2, MCTS1, MDM2, MECP2, MED12L, MEF2D, MEGF9, MEP1B, MESP2, MET, MEX3D, MFHAS1, MFN2, MFSD2A, MFSD8, MGAM, MGRN1, MGST1, MICAL1, MICAL2, MICAL3, MKRN1, MLF2, MLPH, MLXIP, MMAA, MME, MNT, MORC2, MORC4, MORN2, MPND, MPRIP, MPST, MPV17, MPZL1, MRPL39, MS4A10, MS4A8, MSH3, MSL3, MSMO1, MSRB2, MTA2, MTCL2, MTERF1, MTHFD2L, MTHFR, MTMR11, MTMR3, MTMR4, MTMR7, MTMR9, MTPAP, MTRF1L, MUC13, MX1, MYCL, MYEF2, MYH9, MYO19, MYO1A, MYO1B, MYO1C, MYOM3, N4BP1, NAA16, NAAA, NACC1, NAGPA, NANOS1, NAV1, NBEAL1, NBEAL2, NCAPD3, NCBP2, NCKAP5, NCOA7, NDN, NDUFAF6, NECAP1, NEDD4L, NEGR1, NEK6, NELL1, NEO1, NEU3, NEURL3, NEUROG3, NFASC, NFAT5, NFATC2, NFATC2IP, NFIB, NFIL3, NFX1, NHERF4, NHP2, NHSL1, NHSL3, NINJ1, NIPAL2, NIPSNAP1, NKAP, NKIRAS1, NLRC5, NLRX1, NME3, NME6, NME7, NMNAT1, NMNAT3, NMT2, NOL3, NOL9, NOP56, NOP58, NOVA1, NOXO1, NPAS2, NPW, NPY1R, NR0B2, NR1D2, NR1H3, NR2C1, NSDHL, NSMCE4A, NT5C, NT5C2, NT5DC1, NTHL1, NTMT1, NUAK2, NUCB1, NUDT1, NUP62, NXF1, NXN, NXT1, NYNRIN, OAS2, OBSL1, OCIAD2, OLFM4, OR51E1, ORMDL3, OSBP2, OSBPL10, OSBPL2, OSGIN1, OTUD3, OTUD7B, P2RX4, P3H1, P4HA2, P4HTM, PABIR2, PABPC4, PACS1, PAFAH1B2, PAK1, PAK6, PAOX, PAPPA2, PAPSS1, PAPSS2, PAQR8, PARD6A, PARP12, PARP16, PARP6, PBX2, PCBD2, PCED1A, PCGF1, PCGF3, PCK1, PCK2, PCMTD2, PCSK2, PCSK7, PDE12, PDE1C, PDE3A, PDE5A, PDE8B, PDE9A, PDGFA, PDK1, PDK2, PDK3, PDK4, PDLIM1, PDLIM2, PDLIM4, PDLIM5, PDXDC1, PDZK1, PEAK1, PELI2, PELI3, PENK, PER2, PER3, PEX5, PEX5L, PFKM, PFN1, PFN2, PGGT1B, PGM2, PGM3, PGPEP1, PHB2, PHC1, PHC3, PHF12, PHF21A, PHKA2, PHRF1, PHYHIPL, PHYKPL, PIAS2, PIDD1, PIGR, PIK3C2B, PIK3CB, PIM2, PKIB, PKP2, PLA2G12B, PLA2G6, PLAGL1, PLCB1, PLEKHA2, PLEKHA3, PLEKHA4, PLEKHA8, PLEKHB1, PLEKHH1, PLIN3, PLK2, PLK3, PLK4, PLOD1, PLPP1, PLPP5, PLPP6, PLPPR3, PLS3, PLSCR4, PLXNA3, PLXNC1, PMEPA1, PNMA2, POC1B, PODN, POLB, POLK, POLR2A, POLR2C, POLR2J3, POLR3A, POMGNT1, POMT1, PPAN-P2RY11, PPARA, PPARG, PPARGC1A, PPIA, PPIF, PPIH, PPM1F, PPM1H, PPP1R12C, PPP1R14C, PPP1R1B, PPP1R3B, PPP1R3C, PPP1R3E, PPP1R9B, PPP2R5B, PPP6R1, PPRC1, PRAM1, PRAP1, PRCP, PRDM11, PRELID2, PRELID3B, PRKAG2, PRKAR2A, PRKCA, PRKCH, PRKCZ, PRKDC, PRKG2, PRLHR, PRMT2, PRMT6, PRMT7, PRMT9, PRODH2, PROX1, PRR15, PRR5, PRR7, PRRG4, PRRT3, PRSS2, PRUNE2, PSCA, PSKH1, PSMB5, PSTPIP1, PTCD1, PTGER2, PTGER3, PTGFRN, PTK6, PTPDC1, PTPN2, PTPRB, PTPRG, PTPRZ1, PTTG1, PURB, PUS7, PUS7L, PXN, PYCARD, PYGL, PYGM, PYROXD2, QPCT, QTRT1, RAB11FIP1, RAB11FIP3, RAB11FIP4, RAB14, RAB20, RAB22A, RAB27A, RAB30, RAB33B, RAB3C, RAB40B, RAB8A, RABGEF1, RABGGTA, RAC2, RAC3, RAD54L2, RAI2, RALB, RALGAPA2, RALGDS, RALGPS2, RAMP1, RANBP9, RAP2A, RARRES1, RASAL2, RASD1, RASEF, RASSF3, RASSF9, RBAK, RBBP8NL, RBKS, RBM14, RBM28, RBM38, RBP2, RCC1, RCCD1, REEP4, REL, RETNLB, RFC2, RFNG, RGS4, RHOBTB3, RHOH, RHOV, RIMKLA, RIMS2, RIOK1, RNASE1, RNASE4, RND3, RNF123, RNF128, RNF13, RNF183, RNF208, RNF216, RNF31, RNF41, RNF43, RNF6, ROBO3, ROM1, ROR1, RORA, RPAP3, RPL8, RPS6KA1, RPS6KA2, RPS6KA3, RPS6KA4, RPS6KB2, RRAGC, RRAGD, RRAS, RTN1, RTN4IP1, RTN4R, RUBCN, RUSC1, RUVBL1, RYK, S100A13, S100A16, S100A4, S100A6, SAMD8, SARS2, SAT2, SATB1, SBF1, SBF2, SBK1, SBNO2, SC5D, SCAF1, SCAF8, SCAMP4, SCAMP5, SCARB1, SCIN, SDC1, SDC2, SDSL, SEC14L1, SEC22A, SEC22C, SEC24D, SEL1L3, SEMA3B, SEMA3D, SEMA3E, SEMA4D, SEMA4G, SEMA6A, SENP2, SERP2, SERPINB5, SERPINB9, SERPINI1, SESN1, SESN3, SESTD1, SETD1B, SEZ6L2, SFMBT1, SFSWAP, SFXN5, SGK1, SGPL1, SH3BP1, SH3BP4, SH3KBP1, SH3PXD2A, SH3RF1, SHC1, SHPRH, SHROOM3, SI, SIGLEC10, SIK2, SIL1, SIMC1, SIN3A, SIPA1, SIPA1L1, SIRAL1, SIRPG, SIRT6, SLC10A3, SLC12A5, SLC12A8, SLC13A1, SLC13A2, SLC16A1, SLC16A3, SLC16A5, SLC17A4, SLC1A5, SLC23A1, SLC23A2, SLC25A11, SLC25A12, SLC25A13, SLC25A22, SLC25A23, SLC25A32, SLC25A37, SLC25A38, SLC25A44, SLC26A2, SLC26A3, SLC27A4, SLC2A5, SLC30A6, SLC31A1, SLC31A2, SLC34A3, SLC35D1, SLC35F3, SLC35G1, SLC35G2, SLC37A4, SLC38A3, SLC38A7, SLC39A4, SLC41A3, SLC44A3, SLC46A3, SLC51A, SLC5A1, SLC5A10, SLC5A4, SLC5A6, SLC6A19, SLC6A20, SLC7A1, SLC7A2, SLC7A5, SLC9A6, SLFN13, SLK, SMAP2, SMARCA1, SMC1A, SMC6, SMG7, SMOC2, SMOX, SMPDL3A, SMURF1, SMYD2, SNAP47, SNPH, SNRPA, SNX12, SNX19, SNX21, SNX27, SNX30, SNX7, SNX8, SOAT1, SOCS3, SORBS2, SORD, SOS2, SOWAHA, SOWAHB, SP110, SP4, SPAG5, SPATA13, SPATA2, SPATA2L, SPATA6L, SPATC1L, SPATS2L, SPEN, SPHK2, SPHKAP, SPIN1, SPON2, SPPL2B, SPRED3, SPRY1, SPTLC1, SRF, SRPK1, SRSF9, SS18, SSC5D, SSH2, SSTR2, ST3GAL6, ST6GALNAC1, ST6GALNAC2, ST6GALNAC5, ST7, ST7L, STAP2, STARD13, STARD3, STARD7, STC1, STIM2, STIP1, STK10, STK32C, STK33, STK38, STMN2, STOM, STX16, STX3, STX5, STXBP5, STYXL1, SUGT1, SUMF1, SYBU, SYCE1L, SYDE2, SYNE3, SYNGR2, SYNPO, SYT17, SYT5, TADA2B, TAF3, TAGLN3, TAOK3, TAP1, TATDN2, TATDN3, TBC1D15, TBC1D17, TBC1D30, TBC1D5, TBC1D8, TBCK, TBL1XR1, TBL2, TBL3, TBPL1, TBX6, TCEAL8, TCF20, TCIRG1, TCTN1, TCTN3, TEF, TES, TESC, TFB2M, TFDP2, TFF1, TFF2, TFIP11, TFPI2, TFR2, TGFBR1, TGFBR3, THAP3, THOP1, TIFA, TIMM23, TIMP1, TIMP2, TINAGL1, TJP2, TJP3, TLE4, TLN1, TLN2, TLR7, TM2D2, TMC5, TMED1, TMED7-TICAM2, TMED9, TMEFF2, TMEM123, TMEM161A, TMEM167A, TMEM178A, TMEM184A, TMEM216, TMEM229B, TMEM45A, TMEM63A, TMEM63C, TMEM74B, TMEM8B, TMPO, TMPRSS15, TMPRSS2, TMPRSS6, TNFAIP1, TNFRSF11A, TNFRSF1A, TNIK, TNIP2, TNNC2, TNPO2, TONSL, TOR1AIP2, TOR2A, TP53BP2, TP53INP1, TP53INP2, TPD52L1, TPST2, TRAF6, TRAK2, TRDMT1, TRIM14, TRIM27, TRIM33, TRIM40, TRIM68, TRMT10B, TRPC1, TRPC7, TSHZ1, TSKU, TSPAN12, TSPAN15, TSPAN2, TSPAN31, TSPAN5, TSPAN8, TSPYL1, TSTD1, TTC12, TTC23L, TTC28, TTF1, TTLL12, TTLL7, TTR, TTYH2, TTYH3, TUBB2B, TUBB3, TUBG1, TUBGCP6, TUFM, TULP3, TULP4, UBA6, UBAP2, UBD, UBE2D1, UBE2G2, UBE2J1, UBE4A, UBQLN2, UBXN2A, UCHL5, UCP2, UHRF2, UNC5CL, UPRT, USF1, USP1, USP24, USP31, USP38, USP42, USP45, USP5, USP9Y, UTP23, VAMP3, VASH1, VAV2, VDR, VIM, VIPR1, VKORC1L1, VPS26B, VPS33A, VPS37B, VPS37D, VPS39, VPS9D1, VRK1, VSTM2L, VWA1, VWA5A, VWC2, WASF3, WDFY2, WDR20, WDR3, WDR37, WDR43, WDR5, WDR59, WDR81, WEE1, WIPF3, WNK1, WNK2, WNK3, WSCD1, WWP1, XK, XPNPEP2, XRCC5, XXYLT1, YEATS2, YTHDF1, ZBTB14, ZBTB16, ZBTB20, ZBTB22, ZBTB33, ZBTB48, ZC2HC1A, ZC3H10, ZC3H12A, ZC3H12C, ZC3H3, ZC3H6, ZC3H8, ZCCHC9, ZCRB1, ZDHHC1, ZDHHC17, ZDHHC2, ZDHHC8, ZFP64, ZFPM1, ZFR2, ZFYVE1, ZHX3, ZMAT2, ZMIZ1, ZNF174, ZNF180, ZNF182, ZNF217, ZNF281, ZNF317, ZNF362, ZNF397, ZNF429, ZNF446, ZNF45, ZNF451, ZNF473, ZNF512, ZNF513, ZNF518A, ZNF526, ZNF566, ZNF579, ZNF608, ZNF618, ZNF623, ZNF652, ZNF653, ZNF697, ZNF703, ZNF711, ZNF76, ZNF770, ZNF784, ZNF787, ZNF827, ZSCAN2, ZSCAN25, ZSCAN29
